Paper: PMC2668711
Gene lists read by software from the paper's tables and supplementary files (Rummagene). Names were converted to human gene symbols, whatever the organism studied; row order is not kept.

Column: pone.0005225.s001.xls-NeuroSNP_-_Primary_Genes_910-NCBI_Symbol
Caption: the common genetic variation in these regions fails to be captured by this microarray. **Table S1**  This workbook contains two sheets: (1) an annotated sheet with the primary set of 910 genes used for analysis (2) a list of column descriptions(0.95 MB XLS)  Click here for additional data file
Genes (895): GRIA3, NR2C2, CDK5, FRK, TRABD, TRIP12, ARHGEF11, MEF2C, ITGA5, G3BP1, SUPT4H1, MAPK15, HOMER2, OXTR, ADCY4, PLA2G4C, GRIN1, CACNG4, NALCN, SLC6A7, GRB2, MAPK14, ADORA2A, KCNB1, RORA, ALK, IHH, ANXA4, TMEM161B, LEPR, RAB11FIP3, EPHA5, DUSP4, ASCC3, PECR, HTR2C, NPY2R, SMYD3, ATPAF2, KCNA4, GLRA1, DNAH9, MIS18BP1, BDNF, GABRD, NR4A2, ADHFE1, KCNN1, CTDSP1, HTR1F, PHYH, ZKSCAN5, SLC6A20, HTR3E, GSK3B, RPL30, HK1, SLC1A5, NNAT, LSAMP, ADGRV1, GRIA4, MAPK8, GABRB3, SLC6A12, ATL3, PBX3, RGS9, PLA2G4B, EPHB2, RIF1, CHRNB2, PINK1, HTR1E, ANAPC10, SH3BGRL, SLC6A19, ARHGAP10, ALDH8A1, PRKCA, ADRA2B, TRPV1, DNPEP, MTMR4, KCNB2, CSGALNACT1, TGIF2, CRH, CHRFAM7A, ALDH16A1, CDH23, ASAH1, AAMP, LAMB1, JRK, HCRTR1, PLA2G1B, MAPK4, HIP1, RYR3, KCNIP3, PLA1A, HTR1B, EPHA3, GLUD1, FMO5, CYREN, HCAR1, QKI, PNLIPRP2, OSGEPL1, NPTX2, CAMK4, FAXC, SKA2, IQSEC1, KCNA5, AASDHPPT, ARRB1, LNPEP, UGCG, STAT1, ALDH3B1, CNR1, UGT3A2, FAM8A1, SLC6A18, PLA2G2E, ATG9A, GSTA2, UGT1A4, KCNA1, PLA2G10, SLC1A6, SLC6A4, GABRR3, DAB1, ORAI3, ALDH5A1, FEV, HCAR3, CZIB, COLQ, SIGMAR1, ALDH1L2, FOSL1, SYT1, NAGS, GABRA5, CYP2B6, ODF2, CTSB, PHF12, SCN3A, DHRS7B, ROR1, UCK2, CAB39, FOXP1, OLA1, GRM3, PATJ, P2RX7, ASMTL, CREM, HINT1, SYT3, CSMD1, SYT4, GFAP, HTR3C, UGT3A1, MAU2, SEH1L, HOMER1, SLC7A11, TEX13B, ST13, ARRB2, ALDH18A1, CTTN, HDAC10, HCAR2, GALNT15, FBXW2, ADCY8, EXO1, GABRR1, PRKN, JAK2, CYP2E1, RPL3, GCLC, PHC2, FAABTP, DSCAM, GABRB2, CNBP, APPBP2, CARTPT, UST, FMO1, ALDH3B2, RECQL, DAGLB, NAA16, GRIN2D, VIL1, KCNMB1, CNTF, OXT, MAGI1, HTR6, STAR, RHOBTB3, MAP7, GRM5, GRIK4, GRIP2, AVPR1B, LIMK1, GRM7, SCN4A, KCNC3, MTMR2, PPIP5K2, TAC3, GPSM1, DRD2, KCNMB4, TSR1, CAP1, BLMH, RALA, PLEC, GABRE, MLEC, INIP, KIAA1958, GABRQ, COMMD8, GPHN, CHRNA1, ARMC8, AVPR1A, DLGAP2, P2RX2, SNAP25, GABBR1, FCHO1, ZFHX3, GABRR2, NRP1, SLC6A11, GABRB1, GCLM, MSH3, UQCC1, TXN2, ELK3, STK11IP, TPPP3, GRM8, VTA1, ZFAND2B, OPRK1, BHMT, PRDM16, KDM5B, ADK, GRIN2C, BBLN, MRPS25, TMEM18, SLC1A1, HTR2B, IGF2R, ADRA2C, NDN, GRM2, SH3KBP1, NOS1, ALDH7A1, LEPROT, SLC6A8, EHMT1, GRM6, ATF3, GPBAR1, CRYBA2, CMC2, CREB1, SGK3, ALDH1A3, RAPGEF4, CHRNE, RFX7, SCN10A, MYH9, ABAT, SYPL1, SLC32A1, ZFYVE1, HTR4, ZNF462, ISOC1, SLC1A3, CHRNB4, SLC6A1, CYB5A, HNF1B, JMY, TSPAN5, CCNG1, TRIM8, GMNN, HNRNPU, PLA2G4F, BTBD1, CUEDC1, CHRNA6, GAD2, EDIL3, CETN3, ABHD4, RUFY2, SYT2, GRIK5, GABRA3, HOMER3, PTGR2, ADCY9, TPH1, CHRM4, MAPK7, LEP, STK36, GSTA3, SSTR2, GSTA1, GPR12, DAGLA, UNC5A, FOSL2, PLA2G3, MAP2K1, CREBBP, CTLA4, LENEP, CYP27A1, EPB41, UCHL1, GABBR2, KCNG2, MEX3A, ALDH1L1, CHRNB3, OXA1L, CTNND2, HSPG2, GRM1, P2RX5, CRHR2, DRD4, NECTIN3, GRK5, ITGB1, ITGA3, MAOB, ALDH9A1, ZNF286A, GEMIN8, ALDH1A2, CCNB1, TCERG1, KCND1, EPHB4, CAMK2B, HOOK1, SLC6A17, PLA2G5, DAPK3, SRR, GPRASP1, CHRNB1, SLX4IP, RRM2B, GRIK2, ALDH3A2, F2R, ZNF287, HTR1A, GABRG2, DBH, TEX2, MLLT3, GRK7, GRM4, KIAA0513, PLA2G4D, ATF2, SMURF1, NPTX1, CDK5RAP1, ADGRL3, CPSF4, CHRNA4, GLT8D1, ATRX, RNF4, SDK2, CCHCR1, GRK3, PLCG1, UGT8, SLC6A3, ANKK1, ADRB1, ZNHIT3, CDKAL1, FMO4, GRIN3B, CHRNA5, MAPK1, TTLL1, ADRA2A, KCND2, GABRG1, RAPSN, GNAI3, LGALSL, CAT, PPM1E, DNAI4, HCRTR2, CHAT, DNM2, GABRA4, NIPAL2, KCNE3, ACHE, MED9, XIAP, DNM1, ANXA6, KCNE4, OGFR, AKR1A1, JAK1, SYT5, DLST, ADCY6, TP53, GCAT, USP45, PXN, FOS, NAB1, GRK1, GFRA2, FOSB, TMBIM1, TMEM43, CCDC93, BCS1L, GPR156, COP1, SLC18A1, GRINA, PTGR3, SIRPA, OPRM1, HTR7, MPST, DCAF8, GRIA1, PNOC, RAD21, SLC6A13, SOCS7, CSNK1E, HGH1, ADH6, ALDH4A1, P2RX1, IKBKB, NTRK2, PRKCE, PRKACA, ARFRP1, FBXO3, CHRNG, ZFR, DUSP6, MYOC, FNDC3B, CDK5RAP3, CRHR1, UNC5C, SLC6A15, OPRL1, DNAJB2, RNF25, GLUD2, STAU2, YPEL2, ADRA1B, NPY, KCNJ6, SSBP2, RAD1, GRIN2B, CATIP, ATF6, HTR1D, NIT1, MLX, PLAC8L1, MS4A2, POLDIP3, CA3, COMT, PANK1, PHB1, CAMK1, GABRG3, SSTR1, TDG, SLC22A3, SH2D1B, CDV3, DHX38, DRD1, OBSL1, TAC4, CAMK2A, GABARAPL1, CHRNA3, PER2, PDHA2, GAPVD1, NGF, SYP, CRHBP, LRRK2, CLASP2, CHPF, SYT6, PLCD1, MAOA, ARL15, CSF2, CCNH, NEGR1, PLA2G4A, CDK14, MGAT5, NTSR2, FBXW11, LRIG3, CALM1, COG4, SLC29A4, KCNH2, TNPO1, ASIC4, CPNE4, TBC1D7, PPP1CB, CYP2A6, ALDH2, METTL2B, GLRA3, ADH1A, FKBP1A, KCNC1, CCKBR, SYT7, NTSR1, THEMIS, MTCH2, PENK, CHRNA7, SRD5A1, ADORA3, SLC23A3, DUSP14, HTR3B, SLC6A2, ADCY3, SLC6A16, PTK2, LHX1, ACACA, KCNA3, GLRA2, DBI, TFDP2, ASB2, FMO2, GID4, TPH2, ALCAM, WNT6, C2CD5, GAD1, GABARAP, DIAPH3, KIFAP3, OPCML, ADORA2B, R3HCC1, SLC6A6, USF1, ADCY5, APLF, ADRA1D, PRKAG3, DTX1, ADH7, PDYN, CTSC, ADCY2, ALDH1A1, ANGPTL2, SLC5A7, KCNG1, PROK2, ZNF436, LHFPL6, GRID2, RIMS3, KCNQ1, PHGDH, WNT10A, ABCB6, CAP2, MNAT1, ATF1, SLC4A3, SLC1A2, SPMIP6, STAG1, GRID1, ZFP36, AVPR2, ACTR3, ZNF704, CCKAR, GABARAPL2, CACNA1G, RPL18, MIEF2, MCM2, CHRM2, KCNN2, GRIP1, HORMAD2, MYO6, ADCY7, BIRC6, GCNT2, KCNS1, DRG2, GATAD2A, PER1, RALGAPA1, KCNA2, GRK4, NXN, MAB21L1, GSTZ1, PARK7, SLC18A2, INHA, ADRB3, CHFR, SSBP4, TPRG1, AMHR2, SLC11A1, DPYSL2, CPNE9, CALR, GRK6, NR4A1, CHRNA2, RTN2, ALDH3A1, DLGAP3, SCN11A, PIK3CB, XPO6, ARC, AASDH, NEO1, CHRM5, C5orf15, NISCH, LTN1, HDAC5, GRIA2, NAGA, SCN2A, USP37, THUMPD3, ALPK3, RAB11FIP1, MTAP, HTR2A, FKBP8, MOB1B, CACNA1H, NPTXR, SSH2, ADORA1, GLRB, AREL1, NR3C1, DDC, SLC22A25, TAC1, KCNA6, GRIK1, DCC, MAX, NAALAD2, GOLIM4, LYSMD3, TREM1, NHLRC2, CHRNA10, TMEM198, AIMP2, NRCAM, CDH13, HACD3, ZNF585A, ANAPC1, PPP1R1B, CIMAP3, DPAGT1, DLGAP1, HTR5A, GAL, POMC, KCNF1, ADCY1, RNMT, F10, ADH5, MC2R, CACNA1I, ADRA1A, ALDH6A1, CAMK2N1, CLIC1, CHRND, NRG4, PLA2G6, LIF, API5, WDR41, KCNV2, ALDH1B1, GABRA1, GJA1, ZACN, SCN8A, PPP1R9B, SCAF4, SLC6A9, SOCS5, CHRM1, VTI1A, SHANK2, KCNMA1, CXCR2, NFIB, MPDZ, NPFF, HSD17B7, ATF4, OAT, PTDSS2, CRK, SLC6A14, GRIN3A, FEM1A, CHRM3, CNR2, MTFMT, DHDH, MGAT3, CBX3, PLA2G2F, NAV1, SH2D3C, ZBTB41, OGFOD2, TTC39B, JUN, SATB1, CLCN7, CNOT9, DRD5, GRK2, HCRT, MYO1B, CDK5R1, GRIK3, ACTR2, ASMT, CPB2, NKD2, ACLY, ADH1B, TACR1, ADH4, EGFL7, ZRANB3, SCN1A, S100A10, ARRDC3, RAB3A, RNF10, CACYBP, ZBTB20, ADH1C, SLC1A7, PLXNA2, CNPPD1, CDK5R2, GMPPA, KCNG3, PGPEP1, TPMT, POLR2F, KCNE2, EXOSC1, DNA2, HTR3D, PBX1, RXYLT1, P2RX3, SLC6A5, DES, TH, FMO3, DLGAP4, NPY1R, CTNNBIP1, OXSM, TNK1, TTLL4, DRD3, NRXN2, GABRP, CLTC, CFL1, HMBS, DLG4, STK16, MYT1L, NEDD4L, ADRB2, SIRT5, GSTA4, ZBTB11, LIMK2, CDK5RAP2, CHRNA9, CALY, SCN9A, HTR3A, GRIN2A, SCN5A, OPRD1, DISC1, ANKRD23, GABRA2, GABRA6, SLC18A3, NR3C2, NPY5R, HNRNPC, ITGB3, DENND2D, CLOCK, SLC29A1, OGFRL1, SNX19, FAAH, ATAT1, MAPK3

Column: pone.0005225.s002.xls-SNPs-Gene_Symbol_Linked_to_NCBI
Caption: **Table S2**  This workbook contains two sheets: (1) an annotated sheet with the top 5,000 SNPs ranked by prioritization score (2) a list of column descriptions(3.76 MB XLS)  Click here for additional data file
Genes (886): LRRK2, POMC, TFAP2A, CRYBA2, GABRA5, ASIC4, OAT, SLC5A7, NAGA, ULK2, CRK, IFIT1B, AKT1, DNAI4, GABBR1, CLCN7, TPH1, NPY5R, CDK5R2, PINK1, TCERG1, ACTR3, HCAR3, BBLN, ZNF704, NALCN, ADAMTS1, HSPG2, SLC7A11, MIS18BP1, BDNF, EDIL3, CPEB2, CDH7, HMBS, SCN11A, TAC1, KIFAP3, DOCK2, HTR2C, P2RX3, UGT3A2, SLC29A4, DPYSL2, ALDH6A1, RUFY2, NTRK2, FOXP1, RFX7, FAAH, MAOB, GLRB, GRK5, NGF, DNPEP, CREB1, DUSP4, MC2R, GABRE, SMURF1, OPRM1, MAPK7, EDNRA, GABRA6, ADCY8, GSTA4, F2R, SLC4A3, FEV, SLC6A18, UBXN4, TACR1, SH2D3C, ODF2, ALDH5A1, ACLY, GRIN3A, AASDHPPT, PLEC, RBMX, HOMER3, ADORA2A, NTSR2, MYO1B, SH3KBP1, LANCL3, ALDH9A1, SLC6A19, WNT10A, SPMIP6, SLC6A3, CMC2, GRIN1, CETN3, CDKAL1, NTSR1, GABARAP, ADD1, GABRG1, ALDH1A1, PLXNA2, GRIN3B, STAR, ATF1, GRIK2, CCNG1, SYT7, SCN5A, GSTA1, DRD1, ITGB1, PPM1L, ACACA, GSTZ1, SIGMAR1, GLT8D1, SOX5, GABRQ, MMS22L, ZFHX3, HINT1, ADCY9, PARK7, CREBBP, GSTA2, CACNA1H, FAXC, PRKCA, SVOP, HTR3A, ATG9A, TRIM37, NFIA, HSD17B7, FMO1, GAL, SLC6A9, ATL2, SLC6A7, FOSL2, SCN1A, IGF1, CPB2, CDK5R1, JAK1, GMNN, CXCR2, PDYN, CA3, CSNK1E, PPP1R9B, ACTN2, MLX, MGAT3, ALDH1A3, GABRA4, FMO3, EXOSC1, ALDH1A2, LGALSL, DRD3, ADCY1, TREM1, STAG1, PER2, APLF, HTR1D, HTR1A, JAK2, CYP2E1, TRIM8, GRM1, ADRB1, BCS1L, RAD23B, GRIN2A, SPTBN4, ZFYVE1, AFF4, SYT4, PPP1R7, NEO1, HAPLN4, KCNC1, RPL3, ADH1B, CHRNG, FCHO1, ALDH2, ACTR2, CHRM2, LPAR4, GRIA2, TNK1, MAB21L1, CFL1, MAP2K3, ADRA2C, NAV1, GRIK3, GABRR2, SYT3, ZACN, CALM1, CRH, ITGA3, CYB5A, KLF7, GLUD1, TNPO1, ADCY6, TRIP12, RLF, CSPP1, GABARAPL2, PRKN, POLDIP3, TRABD, ADRA2A, KCNB2, AGPAT3, TPPP3, PBX1, ANAPC10, ZKSCAN5, NAB1, GRK4, SIRT5, ADRB3, LHX1, HARS1, IRAK2, ZRANB3, IGF2R, DNA2, CDH13, ACHE, ADCY2, MAOA, FMO5, DLST, ZNF585A, KCND1, DLGAP3, ADGRL3, LNPEP, SGK3, MSH3, GRM2, GCLM, GGNBP2, HACD3, ADORA3, KCNMA1, ANXA6, SDK2, DLG4, DES, ZNF398, CDK5RAP1, SGIP1, MPDZ, GRIA1, FAABTP, MTMR4, TMBIM1, CHRM5, GABRG2, SLC11A1, CHRNA9, CHRNA4, IHH, SEH1L, PLA2G4D, SMU1, LIMK1, CAMK2A, LTN1, MAPK8, CDK5RAP2, PRDM16, CHRNE, GRM8, HCAR1, AIMP2, GABRA3, ARRDC3, COG4, CTLA4, KCNE4, AVPR2, ALDH16A1, DLGAP2, GRIK4, HTR5A, PRKAG3, HDAC5, SLC18A1, ADRA2B, FOSB, LEP, ADRA1B, CHRNA7, DAGLA, MCM2, SLC6A11, GRIK5, GABRD, SPEG, NPTXR, UCK2, GMPPA, USP37, LIMK2, ADH4, KCNA1, GRB2, CLASP2, BHMT2, FKBP8, PATJ, UNC5A, HNF1B, RNF25, PHB1, OSGEPL1, CSRNP3, OGFR, IFI16, DTX1, STAU2, MNAT1, GJA1, SLC6A17, DNAJB2, ZNF436, NPY, SLC6A4, CCKAR, DBI, HTR6, PLCD1, PLAC8L1, THUMPD3, UST, HDAC10, GEMIN8, ASB2, ZBTB20, ASAH1, ITGB3, CHRNA6, PER1, NPAS3, NECTIN3, WDR41, CDH23, DPAGT1, PHGDH, NISCH, MORF4L2, ZNF148, TSR1, LRIG3, GRK6, ALDH3B2, HCAR2, DNM2, ATF6, PHC2, KCND2, KCNS1, XPO6, RAB11FIP3, DENND2D, RFFL, TPRG1, RNF4, AAMP, JUN, ZNF287, RNMT, GAD2, CHRNA10, ATPAF2, PANK1, SLC35D1, GABRB2, PXN, RPL18, CACNA1I, SENP5, SLC32A1, GABRA1, PTK2, GRK7, ANAPC1, CHFR, PLA2G6, SLC6A6, P2RX2, DNM1, OXTR, NEGR1, ARRB2, MAPK14, TPH2, RALGAPA1, CRHBP, SNAP25, ITGA5, USP45, CTSB, TP53, CNTF, SLC1A7, ADRA1A, SMYD3, SLC6A1, ATAT1, ATF4, ZNF286A, GRIN2B, CARTPT, CDV3, KMT5B, IQSEC1, FRK, OPRD1, OBSL1, KCNN1, PBX3, ADCY7, KCNA6, PHYH, HCRTR2, PRKACA, CACYBP, CSMD1, MAPK1, CHRNA3, NAGS, SCN2A, ALDH1L1, SLMAP, HTR3B, KCNMB1, CPNE9, RRM2B, NPFF, GRID1, PENK, BHMT, PCMT1, PDHA2, SLC29A1, PLA2G3, LIF, OXSM, PTGR3, ALDH18A1, TFDP2, NIT1, MAPK15, PLCG1, CACNA1G, SLC6A5, ALDH8A1, NR2C2, DISC1, OXA1L, UFM1, ROR1, FMO2, KDM5B, RGS4, CHRND, SLC1A1, C2CD5, CHAT, GRM7, MYO6, SLC22A3, CZIB, G3BP1, GRK2, AVPR1A, GPHN, KCNV2, S100A10, UQCC1, TXN2, CDK5, DSCAM, AVPR1B, CACNG4, SSBP2, ALK, DHDH, TAC3, KCNC3, NIPAL2, GCAT, MAPK4, HK1, KCNG1, NEDD4L, ADHFE1, RYR3, JADE1, MED9, FMO4, ATP13A1, GAPVD1, FEM1A, HTR2A, CNPPD1, GNAI3, GRIN2D, MTFMT, POLR2F, PLA1A, ZNHIT3, GRM6, ABAT, CSF2, SLC18A3, TRIM68, SSH2, CBX3, P2RX1, R3HCC1, CAB39, NR3C1, KIAA1958, HSPA4, ANXA4, SLC6A15, ADH1C, EPHB4, TDG, CDK14, SH2D1B, TPMT, ABHD4, NPTX1, ZFR, CTNND2, MAPK3, RAI1, GAD1, KCNH2, ADH6, SLC1A3, VMP1, MRPS25, GCLC, CRHR1, ALPK3, RHOBTB3, ADGRV1, OGT, PLA2G4F, ERN1, COP1, CYP27A1, NR4A1, API5, ISOC1, XIAP, CCNB1, USF1, TH, RNF11, P2RX5, EPHA5, MS4A2, RAPGEF4, DCAF8, SCN3A, GSTA3, KCNB1, ELK3, TSPAN3, SYT2, PHF12, HTR4, NSD3, PTDSS2, IKBKB, PRKCE, ARFRP1, SIRPA, CHRNB2, RTN2, TTC39B, HIP1, PIWIL2, CCNH, ALDH7A1, SLC6A12, CDK5RAP3, WNT9A, FOS, GABRB3, UMPS, STK36, HSPA12B, GABRG3, MED7, VTI1A, ARF6, SSBP4, HNRNPC, ADCY3, PPIP5K2, PPM1E, CHRNB3, TTLL4, CAP2, GRM4, JMY, SYPL1, TAF15, EGFL7, EPHB2, CTTN, GRIP2, MAP2K1, SHANK2, SND1, CUEDC1, GLUD2, MAX, ABCB6, DRD2, MAGI1, RAB11FIP1, CNBP, STK16, SLX4IP, KIAA0513, TRPV1, UNC5C, MIEF2, DUSP6, SLC6A13, HTR7, ALCAM, PIK3CB, CHRNA5, ATF2, HTR1F, NAALAD2, GRIA3, SYP, CYP2B6, HERC1, NR4A2, LEPR, HOMER1, CHRNB4, MTCH2, ATRX, SLC6A16, DIAPH3, DAB1, GPBAR1, HTR1B, DCC, CYP2A6, CASK, DRG2, NPTX2, CAMK2B, CTSC, SNX19, MED13L, VTA1, HOOK1, ZFP36, LSAMP, F10, ASCC3, GRIP1, ALDH3B1, THEMIS, GFAP, CTDSP1, HNRNPU, DRD5, ETF1, CLOCK, DHX38, GRK3, NR3C2, SSTR2, ALDH3A2, EXO1, NFIB, PNLIPRP2, DLGAP1, MAP7, GRIK1, TTLL1, SLC6A2, UTRN, NOS1, BTBD1, KCNA5, PPP1R1B, SCN8A, MYH9, MYOC, RAD1, RAD21, ADCY4, ALDH1B1, PLA2G4B, STAT1, CLIC1, SLC18A2, FBXO3, SYT6, DNAH9, NAA16, GABRB1, CHRNA1, COMMD8, BLMH, ADORA2B, UCHL1, GPR156, UNC45B, MPST, AREL1, DLGAP4, DRD4, RORA, SCN10A, ALDH4A1, CAMK1, GABRA2, RPL30, EPB41, NRP1, SOCS5, GABRR1, ATF3, DDC, KCNA3, TMEM43, NELL2, P2RX7, CNOT9, MTAP, GRINA, NRCAM, AASDH, VAT1, CPNE4, NHLRC2, ARHGAP10, GABBR2, NKD2, CREM, INHA, COMT, CHRM4, SCN4A, PLA2G1B, ADH7, GRID2, SCN9A, ADRB2, TCF12, ARHGEF11, EPHA3, ZNF462, RIMS3, PAPSS2, RIF1, HOMER2, KCNQ1, CA13, NRIP1, CHRNB1, CNR2, SSTR1, GRM3, TBC1D7, ABLIM3, SRPRA, GSK3B, SYT5, GABRP, SATB1, ANKRD28, ZMYND8, GPRASP1, TEX13B, ADORA1, ALDH3A1, BIRC6, CHRM3, FNDC3B, OGFRL1, PLA2G4C, MTDH, OLA1, VIL1, KCNIP3, COLQ, CHRNA2, ZBTB11, EHMT1, ADCY5, CRHR2, UGT3A1, GPSM1, RNF10, HTR2B, SLC6A20, OPRK1, OPRL1, MTMR2, HCRTR1, CALY, CHPF, KCNF1, CLTC, ANGPTL2, CCKBR, CALR, NCK1, ANKK1, ARC, GRIN2C, BCL11A, QKI, SLC1A5, PECR, RECQL, GALNT15, SLC1A2, JRK, ADH5, ARFGAP2, GATAD2A, ARHGEF12, NRXN2, PLA2G4A, CCHCR1, UGT8, CIMAP3, NPY1R, ST13, NXN, CUL1, CAMK4, STK11IP, FGD5, DBH, KCNA4, MEF2C, C5orf15, SLC6A8, RGS9, CAP1, AKR1A1, GFRA2, GPC5, ZFAND2B, KCNE2, HORMAD2, RAPSN, LAMB1, ZBTB41, TEX2, KCNE3, SYT1, GCNT2, SCAF4, APPBP2, CSGALNACT1, DHX40
